Paper: PMC12009888
Gene lists read by software from the paper's tables and supplementary files (Rummagene). Names were converted to human gene symbols, whatever the organism studied; row order is not kept.

Column: Table1.docx-0-Unnamed_0
Genes (17): ALOX5 ALPL BCHE DCTPP1 EGFR ERBB2 F2 NQO2 PDE4B PDE4D PDE7A PDE7B PTGS1 PTGS2 PTPRC TGM2 TOP2A

Column: Table1.docx-0-Unnamed_1
Genes (17): ABCG2 CA12 CES2 CTSL CTSV DYRK1A DYRK2 ELANE GSTM2 GSTP1 MERTK MET MGLL MKNK1 PLA2G10 PLAU TERT

Column: Table1.docx-0-Table_S1
Genes (17): ADORA3 CASP3 CASP6 CASP7 CASP9 CHUK CLK1 DAO EPAS1 FLT1 HMOX1 KDR KLKB1 LRRK2 PTGES TAAR1 TYMP

Column: Table1.docx-0-Unnamed_3
Genes (17): ADORA2A ALOX15 CA1 CA2 FABP4 GABRA1 GABRA2 GABRA5 GABRB3 GSK3A HSD11B1 MPI MTNR1B PGR PIP4K2C SIRT1 TTR

Column: Table1.docx-0-Unnamed_4
Genes (17): CA5A CA9 CCND1 CDK2 CYP11B1 CYP11B2 JAK3 MAPK1 NAAA NOS3 NR3C2 PRKCG PRMT3 SLC6A3 SLC9A1 TLR9 TRPM8

Column: Table1.docx-0-Unnamed_5
Genes (16): ACHE AURKA CA7 CASP4 CCNA2 CDC7 CES1 CHEK1 DYRK1B GABRA3 GABRB2 GABRG2 ILK KAT2B PDE4A PDE4C
